Paper: PMC5233404
Gene lists read by software from the paper's tables and supplementary files (Rummagene). Names were converted to human gene symbols, whatever the organism studied; row order is not kept.

Column: BMRI2016-7147039.nxml--Nodes
Caption: drugs MS-257 and alsterpaullone showed relatively higher degree centrality values among the remaining drugs. **Table 9**  The neighbors of candidate drug “MS-257” on the validation networkHDAC1TP53CASP3CCND1CYP3A4
Genes (9): ABCB1 ABCG2 BCL2 CASP3 CDK1 CDK2 TOP1 TOP2A TP53

Column: BMRI2016-7147039.nxml--Genes
Genes (5): CASP3 CCND1 CYP3A4 HDAC1 TP53
